Paper: PMC12638242
Source: Rummagene, which extracts columns of genes from supplementary tables. Genes are given as human symbols even where the study used another organism, and not in the table's order.

Column: 43588_2025_870_MOESM4_ESM.xlsx-fig3a-inhibition_target
Genes (17): MTOR, CDK9, EIF2S1, PSMB1, AURKA, GABRA1, GABRD, TYMS, GABRE, HDAC2, TUBB, HMGCR, BRAF, PTGS1, PSMB2, GABRA3, HDAC3

Column: 43588_2025_870_MOESM4_ESM.xlsx-fig3c-Inhibition_target
Genes (89): FGFR3, MDM2, EGFR, HDAC2, PLK1, PTGS1, MAP2K2, BRAF, TEK, JAK2, PARP2, TOP1, ATM, HSP90AA1, MTOR, CYP3A5, PDGFRB, SLC6A4, PARP1, BCL2L1, HDAC6, CDK1, DYRK1A, PRKDC, MAPK8, CA2, PIK3CA, TOP2A, CLK4, MAPK11, RET, PDGFRA, DYRK1B, ATP1A1, MAP2K1, CYP2B6, SLC6A2, CYP2C19, HMGCR, PIM1, ALOX5, AKT1, AURKB, DNMT1, CYP3A4, CYP2C9, GSK3B, ERBB2, ALK, SLC6A3, MAPK14, CDK4, CASP3, CDK7, CDK9, PDE4A, CDK2, HDAC10, HDAC4, ROCK2, ABCB1, CYP1A2, HDAC3, ERBB4, BCL2, PDE4D, FLT1, TYMS, FGFR1, CSF1R, AURKA, KIT, KIF11, ACE, CYP19A1, HDAC8, TUBB, FLT3, ABL1, PDE3A, JAK3, RRM1, HDAC1, ROCK1, DPP4, ACHE, FLT4, PIK3CD, CLK1
